Gene lists read by software from the paper's tables and supplementary files (Rummagene). Names were converted to human gene symbols, whatever the organism studied; row order is not kept.

Genes (9): NOD2 RELB LIF TNFAIP3 IKBKB PNLIPRP1 IL17RC CXCL3 NOTUM
Column: 12951_2026_4505_MOESM1_ESM.pdf-1-Gene

Paper: PMC13663250
